Paper: PMC10127287
Gene lists read by software from the paper's tables and supplementary files (Rummagene). Names were converted to human gene symbols, whatever the organism studied; row order is not kept.

Column: sb3c00062.nxml--Cofactors
Caption: growth and division cycle. For example, JCVI-syn3a contains approximately 3.29 × 10–3 mmol/gDW ATP (**Table 1**)  Main Cofactors in JCVI-syn3a andE. coliaATPADPGTPGDPCTPCMPNAD+NADHNADP+NADPH
Genes (6): MATN1, SLC25A1, DECR1, MTG1, WDTC1, ATP8A2
